Paper: PMC6476259
Gene lists read by software from the paper's tables and supplementary files (Rummagene). Names were converted to human gene symbols, whatever the organism studied; row order is not kept.

Column: DataSheet_1.docx-1-Component
Caption: reports and hospital records. The frequency of each type of antipsychotic is listed in **Supplementary Table 1**  Click here for additional data file
Genes (5): C4A C6 PLAC8 POLR3H SUPT20H
